Paper: PMC5983923
Gene lists read by software from the paper's tables and supplementary files (Rummagene). Names were converted to human gene symbols, whatever the organism studied; row order is not kept.

Column: or-39-06-2482.nxml--Protein
Caption: The primary antibodies used in these experiments are listed in **Table I**  Primary antibodies used in the present studyIGF1RMycRACK1ERαGRP78ZO-1E-cadherinCLIMP-63CHOPCDK1Connexin 43 (Cx43)α-tubulin
Genes (7): CDK1, CKAP4, DDIT3, HSPA5, IGF1R, RACK1, TJP1
